Paper: PMC8717102
Source: Rummagene, which extracts columns of genes from supplementary tables. Genes are given as human symbols even where the study used another organism, and not in the table's order.

Column: JSP2-4-e1177-s001.docx-0-GENE
Caption: 4 using an RNeasy kit (Qiagen). Taqman primer sequences used are shown in Table **S1**  Appendix S1: Supporting Information  Click here for additional data file
Genes (7): BGLAP, RUNX2, SPP1, GAPDH, SP7, COL1A1, ALPL
